Gene lists read by software from the paper's tables and supplementary files (Rummagene). Names were converted to human gene symbols, whatever the organism studied; row order is not kept.

Genes (11): CD200R1L, CPB1, FIS1, GLTPD2, KNSTRN, MBNL1, MICA, NINJ2, PIM1, PIP5K1B, RAPGEF5
Column: 41375_2022_1508_MOESM1_ESM.xlsx-Supplementary_Table_1-Unnamed_360
Caption: Here, we first confirm that the upregulated genes of the RUNX**1**  Supplementary Tables 1 to 7

Genes (11): AGTRAP, DENND3, DHCR24, DHX8, FLOT2, GEMIN7, IL3, LTBP1, OXA1L, TRPV5, ZNHIT2
Column: 41375_2022_1508_MOESM1_ESM.xlsx-Supplementary_Table_1-Unnamed_361
Caption: Here, we first confirm that the upregulated genes of the RUNX**1**  Supplementary Tables 1 to 7

Genes (11): AQP9, CCR7, FANCG, FBXO24, IGFBP2, LRIT2, PARVG, RFT1, RPA3, TIGD4, ZBTB35
Column: 41375_2022_1508_MOESM1_ESM.xlsx-Supplementary_Table_1-Unnamed_362
Caption: Here, we first confirm that the upregulated genes of the RUNX**1**  Supplementary Tables 1 to 7

Genes (11): AP1S2, CHMP2A, CORO1B, EMB, KLF1, MORC1, OR2L13, RPS6KA2, SHC1, TSSK4, VSTM1
Column: 41375_2022_1508_MOESM1_ESM.xlsx-Supplementary_Table_1-Unnamed_363
Caption: Here, we first confirm that the upregulated genes of the RUNX**1**  Supplementary Tables 1 to 7

Genes (11): CYP4F3, DRC9, GGNBP2, HCST, LHFPL4, MITF, OLIG1, PTGES2, RAD23B, RPS12, TNFSF10
Column: 41375_2022_1508_MOESM1_ESM.xlsx-Supplementary_Table_1-Unnamed_364
Caption: Here, we first confirm that the upregulated genes of the RUNX**1**  Supplementary Tables 1 to 7

Genes (10): AGTR1, ANXA4, BLTP3A, EIF2B4, HNRNPL, HOOK1, LSM14B, SIAE, STIP1, ZNF324
Column: 41375_2022_1508_MOESM1_ESM.xlsx-Supplementary_Table_1-Unnamed_365
Caption: Here, we first confirm that the upregulated genes of the RUNX**1**  Supplementary Tables 1 to 7

Genes (11): GBA1, H1-1, HNRNPLL, NAB1, NKG7, PADI3, PSTPIP2, SNX17, USP2, VWF, ZDHHC5
Column: 41375_2022_1508_MOESM1_ESM.xlsx-Supplementary_Table_1-Unnamed_366
Caption: Here, we first confirm that the upregulated genes of the RUNX**1**  Supplementary Tables 1 to 7

Genes (11): AIF1, CD300E, CDPF1, DDIT4, DST, GLB1L, GNAZ, IGFLR1, THSD4, TM9SF1, VCPKMT
Column: 41375_2022_1508_MOESM1_ESM.xlsx-Supplementary_Table_1-Unnamed_367
Caption: Here, we first confirm that the upregulated genes of the RUNX**1**  Supplementary Tables 1 to 7

Genes (11): AFAP1, CD1A, CEP70, FAM3D, NIPA1, P2RY12, PHF19, PNKP, RALGAPA2, RIC8A, YBX2
Column: 41375_2022_1508_MOESM1_ESM.xlsx-Supplementary_Table_1-Unnamed_368
Caption: Here, we first confirm that the upregulated genes of the RUNX**1**  Supplementary Tables 1 to 7

Genes (11): AAK1, CA9, GPR141, GPR87, H2BC8, LRRC27, NXT1, PCNA, RGS6, RHOA, SEMA4D
Column: 41375_2022_1508_MOESM1_ESM.xlsx-Supplementary_Table_1-Unnamed_369
Caption: Here, we first confirm that the upregulated genes of the RUNX**1**  Supplementary Tables 1 to 7

Genes (10): APOBEC3C, BET1L, HPDL, LMLN, NFIA, PDE8A, RTN1, SAC3D1, VTI1B, WLS
Column: 41375_2022_1508_MOESM1_ESM.xlsx-Supplementary_Table_1-Unnamed_370
Caption: Here, we first confirm that the upregulated genes of the RUNX**1**  Supplementary Tables 1 to 7

Genes (11): ARHGAP6, ARHGEF39, CDC7, FCGR1A, GGA1, NEFH, NUGGC, PPIP5K2, RNF166, TMEM101, ZNF599
Column: 41375_2022_1508_MOESM1_ESM.xlsx-Supplementary_Table_1-Unnamed_371
Caption: Here, we first confirm that the upregulated genes of the RUNX**1**  Supplementary Tables 1 to 7

Genes (11): ADRA2A, CCDC191, CD163, COASY, DNMT3A, H4C4, HOXD8, MKNK2, STIM1, ZDHHC14, ZSCAN10
Column: 41375_2022_1508_MOESM1_ESM.xlsx-Supplementary_Table_1-Unnamed_372
Caption: Here, we first confirm that the upregulated genes of the RUNX**1**  Supplementary Tables 1 to 7

Genes (11): CASTOR1, CTR9, DBNDD1, H2AC8, H2AX, IZUMO1, MAGI1, MMP8, PDLIM2, PPM1K, PRELID1
Column: 41375_2022_1508_MOESM1_ESM.xlsx-Supplementary_Table_1-Unnamed_373
Caption: Here, we first confirm that the upregulated genes of the RUNX**1**  Supplementary Tables 1 to 7

Genes (11): CERT1, CKAP2L, DBI, GCNT4, LMNA, PEAK1, SLFN12L, THRB, TPM4, TSC22D1, WARS1
Column: 41375_2022_1508_MOESM1_ESM.xlsx-Supplementary_Table_1-Unnamed_374
Caption: Here, we first confirm that the upregulated genes of the RUNX**1**  Supplementary Tables 1 to 7

Genes (11): CEP68, COL6A3, LAMTOR4, LTA, NXF3, POLI, RBM4, SLC25A15, SSBP4, SUPT4H1, TJP1
Column: 41375_2022_1508_MOESM1_ESM.xlsx-Supplementary_Table_1-Unnamed_375
Caption: Here, we first confirm that the upregulated genes of the RUNX**1**  Supplementary Tables 1 to 7

Genes (10): ARID3A, FBXO33, GOLGA6L9, GPR25, OSM, POU2F1, PRKG1, RAB24, TIMM23B, ZMYND12
Column: 41375_2022_1508_MOESM1_ESM.xlsx-Supplementary_Table_1-Unnamed_376
Caption: Here, we first confirm that the upregulated genes of the RUNX**1**  Supplementary Tables 1 to 7

Genes (10): CD109, CLEC10A, FLI1, HTR3A, ITGB7, MTX3, PSMC3IP, SLC12A6, SRGAP3, UQCC3
Column: 41375_2022_1508_MOESM1_ESM.xlsx-Supplementary_Table_1-Unnamed_377
Caption: Here, we first confirm that the upregulated genes of the RUNX**1**  Supplementary Tables 1 to 7

Genes (10): ATN1, DIDO1, FGL1, ITGAL, ITGB3, MEIG1, MTPN, SDCBP2, SMIM19, TMEM150A
Column: 41375_2022_1508_MOESM1_ESM.xlsx-Supplementary_Table_1-Unnamed_378
Caption: Here, we first confirm that the upregulated genes of the RUNX**1**  Supplementary Tables 1 to 7

Genes (11): GP6, H1-2, KCNJ15, LAMTOR2, NFIB, PCDHA12, PDK2, PMS1, SDF2L1, SLC66A1, TBX6
Column: 41375_2022_1508_MOESM1_ESM.xlsx-Supplementary_Table_1-Unnamed_379
Caption: Here, we first confirm that the upregulated genes of the RUNX**1**  Supplementary Tables 1 to 7

Genes (11): C2orf76, CCDC68, CKS1B, FAM167A, FRMD4A, GNL3, PGAP4, POLR2G, RPP38, RSPH6A, TPT1
Column: 41375_2022_1508_MOESM1_ESM.xlsx-Supplementary_Table_1-Unnamed_380
Caption: Here, we first confirm that the upregulated genes of the RUNX**1**  Supplementary Tables 1 to 7

Genes (10): CCDC13, GID8, LDLRAD3, LST1, NAA80, SFT2D1, SLC20A2, SLC22A15, SMG9, ZNF584
Column: 41375_2022_1508_MOESM1_ESM.xlsx-Supplementary_Table_1-Unnamed_381
Caption: Here, we first confirm that the upregulated genes of the RUNX**1**  Supplementary Tables 1 to 7

Genes (10): AGPAT3, CPE, HPF1, HYAL3, KRTAP9-7, MPP7, PKIG, PNKD, PPBP, STXBP2
Column: 41375_2022_1508_MOESM1_ESM.xlsx-Supplementary_Table_1-Unnamed_382
Caption: Here, we first confirm that the upregulated genes of the RUNX**1**  Supplementary Tables 1 to 7

Genes (10): ALDOA, ALOX12, ARHGAP1, C1orf21, DNAH8, F5, LBHD1, PDCL2, TMEM107, WDHD1
Column: 41375_2022_1508_MOESM1_ESM.xlsx-Supplementary_Table_1-Unnamed_383
Caption: Here, we first confirm that the upregulated genes of the RUNX**1**  Supplementary Tables 1 to 7

Genes (10): ABR, CFAP161, E2F2, EPHX2, IFNB1, PARD3B, PCNX1, PCP2, POLK, RBM39
Column: 41375_2022_1508_MOESM1_ESM.xlsx-Supplementary_Table_1-Unnamed_384
Caption: Here, we first confirm that the upregulated genes of the RUNX**1**  Supplementary Tables 1 to 7

Genes (9): ABO, ADAM22, ARHGDIB, LRRK1, MYO1C, RAC3, RBM4B, RGS9BP, ZBTB7B
Column: 41375_2022_1508_MOESM1_ESM.xlsx-Supplementary_Table_1-Unnamed_385
Caption: Here, we first confirm that the upregulated genes of the RUNX**1**  Supplementary Tables 1 to 7

Genes (10): CD180, CTDNEP1, FCGRT, LCN2, MZF1, NDFIP2, PCDHGC3, PCM1, TPCN1, ZNF623
Column: 41375_2022_1508_MOESM1_ESM.xlsx-Supplementary_Table_1-Unnamed_386
Caption: Here, we first confirm that the upregulated genes of the RUNX**1**  Supplementary Tables 1 to 7

Genes (10): ACSL4, GDAP1L1, GGT7, GIN1, NPPB, PTPN6, RPL13A, SPX, TPM1, UBE2Q2
Column: 41375_2022_1508_MOESM1_ESM.xlsx-Supplementary_Table_1-Unnamed_387
Caption: Here, we first confirm that the upregulated genes of the RUNX**1**  Supplementary Tables 1 to 7

Genes (10): ADORA1, AKAP6, JAML, MARCHF7, MLLT10, PF4, RNF126, WDR24, ZDHHC4, ZNF205
Column: 41375_2022_1508_MOESM1_ESM.xlsx-Supplementary_Table_1-Unnamed_388
Caption: Here, we first confirm that the upregulated genes of the RUNX**1**  Supplementary Tables 1 to 7

Genes (9): ARF3, CDH23, CLDN6, CTU2, CXCR3, GSTO2, NHEJ1, POLR2G, ST6GAL2
Column: 41375_2022_1508_MOESM1_ESM.xlsx-Supplementary_Table_1-Unnamed_389
Caption: Here, we first confirm that the upregulated genes of the RUNX**1**  Supplementary Tables 1 to 7

Genes (9): GSN, H2BC4, KHNYN, MIPEP, SLC35E1, SMIM3, STAC, TIMM21, VOPP1
Column: 41375_2022_1508_MOESM1_ESM.xlsx-Supplementary_Table_1-Unnamed_390
Caption: Here, we first confirm that the upregulated genes of the RUNX**1**  Supplementary Tables 1 to 7

Genes (10): DNAJC6, GPX4, MIA3, NCF4, RCN3, RFX5, SLC44A5, TMEM260, TMEM272, TOX2
Column: 41375_2022_1508_MOESM1_ESM.xlsx-Supplementary_Table_1-Unnamed_391
Caption: Here, we first confirm that the upregulated genes of the RUNX**1**  Supplementary Tables 1 to 7

Genes (10): FCGRT, GSN, NLGN2, PBX1, PHF19, PRMT7, PTGER3, SLC7A7, STK32C, TASP1
Column: 41375_2022_1508_MOESM1_ESM.xlsx-Supplementary_Table_1-Unnamed_392
Caption: Here, we first confirm that the upregulated genes of the RUNX**1**  Supplementary Tables 1 to 7

Genes (10): ADCY7, BEX1, CARNS1, CCDC30, DDX17, DYNC2I1, PYGO2, ST6GALNAC1, XRN2, ZC3H10
Column: 41375_2022_1508_MOESM1_ESM.xlsx-Supplementary_Table_1-Unnamed_393
Caption: Here, we first confirm that the upregulated genes of the RUNX**1**  Supplementary Tables 1 to 7

Genes (10): APEX1, BIN2, ORAI3, PPIP5K2, PSMB9, SAE1, SERPINB10, TFB1M, TRPC6, USP39
Column: 41375_2022_1508_MOESM1_ESM.xlsx-Supplementary_Table_1-Unnamed_394
Caption: Here, we first confirm that the upregulated genes of the RUNX**1**  Supplementary Tables 1 to 7

Genes (10): ABLIM1, CCDC57, CD3E, CTTN, FAT1, FBRSL1, MRPS23, RAB1B, SIRAL1, ZSCAN5A
Column: 41375_2022_1508_MOESM1_ESM.xlsx-Supplementary_Table_1-Unnamed_395
Caption: Here, we first confirm that the upregulated genes of the RUNX**1**  Supplementary Tables 1 to 7

Genes (10): CDH9, EYA3, GRAMD1B, KALRN, LGALS8, LRRC8B, NDUFB9, PA2G4, PITPNA, TNFSF9
Column: 41375_2022_1508_MOESM1_ESM.xlsx-Supplementary_Table_1-Unnamed_396
Caption: Here, we first confirm that the upregulated genes of the RUNX**1**  Supplementary Tables 1 to 7

Genes (10): AEBP2, ATP1A1, DENND2C, ELK3, FOXO3, GDF10, MRPL53, NT5C3A, NUDT16L1, ZSCAN5A
Column: 41375_2022_1508_MOESM1_ESM.xlsx-Supplementary_Table_1-Unnamed_397
Caption: Here, we first confirm that the upregulated genes of the RUNX**1**  Supplementary Tables 1 to 7

Genes (9): AREG, CALM1, IL16, MED11, PSMA6, RNASEH1, SLC35G1, UBE2M, YPEL3
Column: 41375_2022_1508_MOESM1_ESM.xlsx-Supplementary_Table_1-Unnamed_398
Caption: Here, we first confirm that the upregulated genes of the RUNX**1**  Supplementary Tables 1 to 7

Genes (9): ADK, CHDH, DIPK1B, GLCCI1, IFT80, LRRK2, LTB, TREML2, U2AF2
Column: 41375_2022_1508_MOESM1_ESM.xlsx-Supplementary_Table_1-Unnamed_399
Caption: Here, we first confirm that the upregulated genes of the RUNX**1**  Supplementary Tables 1 to 7

Genes (9): ARHGAP25, BPIFB6, CENPC, DOK6, ELP5, R3HDM4, RAB5IF, VCL, XPNPEP2
Column: 41375_2022_1508_MOESM1_ESM.xlsx-Supplementary_Table_1-Unnamed_400
Caption: Here, we first confirm that the upregulated genes of the RUNX**1**  Supplementary Tables 1 to 7

Genes (9): ADI1, DIMT1, LTC4S, NFKBID, NUBP2, PGPEP1L, TATDN1, TFR2, TOR1A
Column: 41375_2022_1508_MOESM1_ESM.xlsx-Supplementary_Table_1-Unnamed_401
Caption: Here, we first confirm that the upregulated genes of the RUNX**1**  Supplementary Tables 1 to 7

Genes (9): CD63, EDEM1, GLT1D1, H1-2, OR6B2, PRSS22, RNF126, SERBP1, SPSB3
Column: 41375_2022_1508_MOESM1_ESM.xlsx-Supplementary_Table_1-Unnamed_402
Caption: Here, we first confirm that the upregulated genes of the RUNX**1**  Supplementary Tables 1 to 7

Genes (9): ARMC8, CCDC97, CFP, CLIC1, EIF4ENIF1, PACS1, RAI1, RESF1, SCN7A
Column: 41375_2022_1508_MOESM1_ESM.xlsx-Supplementary_Table_1-Unnamed_403
Caption: Here, we first confirm that the upregulated genes of the RUNX**1**  Supplementary Tables 1 to 7

Genes (9): C1orf232, CD79A, CTSD, CYP4F2, DTWD1, LANCL3, PIK3AP1, RGS14, THBS3
Column: 41375_2022_1508_MOESM1_ESM.xlsx-Supplementary_Table_1-Unnamed_404
Caption: Here, we first confirm that the upregulated genes of the RUNX**1**  Supplementary Tables 1 to 7

Genes (9): ATP2A3, CYB561D2, EIPR1, GNAZ, LEF1, LRTOMT, NRCAM, OMG, TBC1D23
Column: 41375_2022_1508_MOESM1_ESM.xlsx-Supplementary_Table_1-Unnamed_405
Caption: Here, we first confirm that the upregulated genes of the RUNX**1**  Supplementary Tables 1 to 7

Genes (8): ELF1, ITGB5, KRT84, MRRF, NCEH1, NR1H3, RHOH, SS18L2
Column: 41375_2022_1508_MOESM1_ESM.xlsx-Supplementary_Table_1-Unnamed_406
Caption: Here, we first confirm that the upregulated genes of the RUNX**1**  Supplementary Tables 1 to 7

Genes (9): ANKRD27, ANXA3, BACC1, CCDC121, ITGB2, PIGW, PRELID2, TCEA2, TUSC2
Column: 41375_2022_1508_MOESM1_ESM.xlsx-Supplementary_Table_1-Unnamed_407
Caption: Here, we first confirm that the upregulated genes of the RUNX**1**  Supplementary Tables 1 to 7

Genes (9): IL10RB, KCNH2, MYLIP, MYO19, NPRL2, NREP, PNISR, USP21, ZNF512
Column: 41375_2022_1508_MOESM1_ESM.xlsx-Supplementary_Table_1-Unnamed_408
Caption: Here, we first confirm that the upregulated genes of the RUNX**1**  Supplementary Tables 1 to 7

Genes (9): CBLN3, CNN2, FBXO15, INTS15, LRRC45, OLFM4, PRDX5, RBM18, SCFD2
Column: 41375_2022_1508_MOESM1_ESM.xlsx-Supplementary_Table_1-Unnamed_409
Caption: Here, we first confirm that the upregulated genes of the RUNX**1**  Supplementary Tables 1 to 7

Genes (9): AAMP, ABCA13, KCNIP2, PSMC3IP, PTOV1, SLC43A3, TWF2, USP29, ZNF865
Column: 41375_2022_1508_MOESM1_ESM.xlsx-Supplementary_Table_1-Unnamed_410
Caption: Here, we first confirm that the upregulated genes of the RUNX**1**  Supplementary Tables 1 to 7

Genes (9): MCM7, NUMA1, OST4, PIM3, RPS5, SYBU, TMEM14B, TMEM60, TRIM26
Column: 41375_2022_1508_MOESM1_ESM.xlsx-Supplementary_Table_1-Unnamed_411
Caption: Here, we first confirm that the upregulated genes of the RUNX**1**  Supplementary Tables 1 to 7

Genes (9): ANXA2R, DIAPH3, EFNA3, GRK4, IER3, LAMTOR1, NUCKS1, RAC2, TGFA
Column: 41375_2022_1508_MOESM1_ESM.xlsx-Supplementary_Table_1-Unnamed_412
Caption: Here, we first confirm that the upregulated genes of the RUNX**1**  Supplementary Tables 1 to 7

Genes (9): AIRIM, ATG16L2, ATP10A, BAK1, CEP350, COL6A3, KIF2A, KRTAP5-9, ZBP1
Column: 41375_2022_1508_MOESM1_ESM.xlsx-Supplementary_Table_1-Unnamed_413
Caption: Here, we first confirm that the upregulated genes of the RUNX**1**  Supplementary Tables 1 to 7

Genes (9): AKR7A2, LONRF2, MT2A, MTNAP1, NAA38, NPFFR1, PEMT, RBM18, TSTD3P
Column: 41375_2022_1508_MOESM1_ESM.xlsx-Supplementary_Table_1-Unnamed_414
Caption: Here, we first confirm that the upregulated genes of the RUNX**1**  Supplementary Tables 1 to 7

Genes (9): ASH1L, C1orf226, GBA2, HPS3, NCOA3, NDUFAF8, PKLR, PPARD, ZNF668
Column: 41375_2022_1508_MOESM1_ESM.xlsx-Supplementary_Table_1-Unnamed_415
Caption: Here, we first confirm that the upregulated genes of the RUNX**1**  Supplementary Tables 1 to 7

Genes (9): AP3M1, GPANK1, MFAP3L, NUCB2, OCSTAMP, PRX, SEPTIN11, SREK1, TTC36
Column: 41375_2022_1508_MOESM1_ESM.xlsx-Supplementary_Table_1-Unnamed_416
Caption: Here, we first confirm that the upregulated genes of the RUNX**1**  Supplementary Tables 1 to 7

Genes (9): ALOX5AP, ANKRD11, C2CD5, DCXR, FPGS, GOLGA1, SLC35G1, SLC7A6OS, VSIG2
Column: 41375_2022_1508_MOESM1_ESM.xlsx-Supplementary_Table_1-Unnamed_417
Caption: Here, we first confirm that the upregulated genes of the RUNX**1**  Supplementary Tables 1 to 7

Genes (8): COASY, EFHC1, EMILIN1, H2AC6, KRT37, MRPL28, MTX1, NUP62CL
Column: 41375_2022_1508_MOESM1_ESM.xlsx-Supplementary_Table_1-Unnamed_418
Caption: Here, we first confirm that the upregulated genes of the RUNX**1**  Supplementary Tables 1 to 7

Genes (8): CDK4, GPN1, INTS1, KAT8, KRT86, LTBP4, MARK2, TCF12
Column: 41375_2022_1508_MOESM1_ESM.xlsx-Supplementary_Table_1-Unnamed_419
Caption: Here, we first confirm that the upregulated genes of the RUNX**1**  Supplementary Tables 1 to 7

Genes (9): CDH6, CMIP, CYB5D1, HSPA6, RNGTT, SERPINE1, SF1, TRAPPC6A, TUBG1
Column: 41375_2022_1508_MOESM1_ESM.xlsx-Supplementary_Table_1-Unnamed_420
Caption: Here, we first confirm that the upregulated genes of the RUNX**1**  Supplementary Tables 1 to 7

Genes (9): CALD1, FLNA, KRTAP5-8, MICU2, PIEZO1, PRKACG, SPNS3, TNFRSF18, ZNF219
Column: 41375_2022_1508_MOESM1_ESM.xlsx-Supplementary_Table_1-Unnamed_421
Caption: Here, we first confirm that the upregulated genes of the RUNX**1**  Supplementary Tables 1 to 7

Genes (9): COL6A5, ETS2, SH2B3, SOS2, TMBIM6, ZMYND10, ZNF408, ZNF784, ZNF785
Column: 41375_2022_1508_MOESM1_ESM.xlsx-Supplementary_Table_1-Unnamed_422
Caption: Here, we first confirm that the upregulated genes of the RUNX**1**  Supplementary Tables 1 to 7

Genes (9): CENPU, OST4, PPOX, PSMB6, SLC25A27, TAF12, TEPSIN, TXN2, ZNF646
Column: 41375_2022_1508_MOESM1_ESM.xlsx-Supplementary_Table_1-Unnamed_423
Caption: Here, we first confirm that the upregulated genes of the RUNX**1**  Supplementary Tables 1 to 7

Genes (9): ABHD17A, CNIH2, DHTKD1, NUP153, OTX2, RNF225, RSPH14, TWF1, WWC1
Column: 41375_2022_1508_MOESM1_ESM.xlsx-Supplementary_Table_1-Unnamed_424
Caption: Here, we first confirm that the upregulated genes of the RUNX**1**  Supplementary Tables 1 to 7

Genes (9): AAR2, ADI1, ARMC5, ELMO2, GEN1, P2RY11, PIEZO2, RORC, TMCC2
Column: 41375_2022_1508_MOESM1_ESM.xlsx-Supplementary_Table_1-Unnamed_425
Caption: Here, we first confirm that the upregulated genes of the RUNX**1**  Supplementary Tables 1 to 7

Genes (9): ANKRD33B, CCT4, CLEC2D, CLSTN3, CSK, KAT2B, MPV17L, NMRAL1, TIMP1
Column: 41375_2022_1508_MOESM1_ESM.xlsx-Supplementary_Table_1-Unnamed_426
Caption: Here, we first confirm that the upregulated genes of the RUNX**1**  Supplementary Tables 1 to 7

Genes (9): C1D, HDAC10, MSTO1, MYL6B, NKTR, PARL, TEX15, TMEM179B, TP53
Column: 41375_2022_1508_MOESM1_ESM.xlsx-Supplementary_Table_1-Unnamed_427
Caption: Here, we first confirm that the upregulated genes of the RUNX**1**  Supplementary Tables 1 to 7

Genes (9): AIG1, DGLUCY, GJC2, HOMEZ, LDHA, ORC2, SP8, TRMT112, ZNF3
Column: 41375_2022_1508_MOESM1_ESM.xlsx-Supplementary_Table_1-Unnamed_428
Caption: Here, we first confirm that the upregulated genes of the RUNX**1**  Supplementary Tables 1 to 7

Genes (9): AP2B1, ATG7, CCDC61, FAM167B, MFAP1, PCOLCE, PTPRCAP, SDK1, SGMS1
Column: 41375_2022_1508_MOESM1_ESM.xlsx-Supplementary_Table_1-Unnamed_429
Caption: Here, we first confirm that the upregulated genes of the RUNX**1**  Supplementary Tables 1 to 7

Genes (9): CEACAM19, LRRC56, NEK10, PGP, PSMB8, SMIM3, TDRP, VCF1, WRAP53
Column: 41375_2022_1508_MOESM1_ESM.xlsx-Supplementary_Table_1-Unnamed_430
Caption: Here, we first confirm that the upregulated genes of the RUNX**1**  Supplementary Tables 1 to 7

Genes (9): ARHGEF37, ATP2B4, CCDC12, H4C12, LARP4B, OSGEP, PKHD1L1, PLP2, THNSL2
Column: 41375_2022_1508_MOESM1_ESM.xlsx-Supplementary_Table_1-Unnamed_431
Caption: Here, we first confirm that the upregulated genes of the RUNX**1**  Supplementary Tables 1 to 7

Genes (8): CCDC88C, DNAAF3, RBM14-RBM4, RBM15B, SCP2, SYK, TFAP2B, ZNF76
Column: 41375_2022_1508_MOESM1_ESM.xlsx-Supplementary_Table_1-Unnamed_432
Caption: Here, we first confirm that the upregulated genes of the RUNX**1**  Supplementary Tables 1 to 7

Genes (8): CPB1, GLIS2, HMOX2, HSF4, PUF60, RPS19, TIMM23, TMEM25
Column: 41375_2022_1508_MOESM1_ESM.xlsx-Supplementary_Table_1-Unnamed_433
Caption: Here, we first confirm that the upregulated genes of the RUNX**1**  Supplementary Tables 1 to 7

Genes (9): ATRIP, CAB39, DTHD1, EMC9, LTBP1, NPAS4, RBM14, SESN1, TUBB6
Column: 41375_2022_1508_MOESM1_ESM.xlsx-Supplementary_Table_1-Unnamed_434
Caption: Here, we first confirm that the upregulated genes of the RUNX**1**  Supplementary Tables 1 to 7

Genes (9): ECHDC2, EPRS1, IGFBP2, NOP14, NR2F6, PDCL, PRKCA, RBM14, ZMYM1
Column: 41375_2022_1508_MOESM1_ESM.xlsx-Supplementary_Table_1-Unnamed_435
Caption: Here, we first confirm that the upregulated genes of the RUNX**1**  Supplementary Tables 1 to 7

Genes (9): ARHGAP20, C14orf119, EFEMP2, FBXL8, FBXO24, HIP1, KAT5, MORC1, TXLNB
Column: 41375_2022_1508_MOESM1_ESM.xlsx-Supplementary_Table_1-Unnamed_436
Caption: Here, we first confirm that the upregulated genes of the RUNX**1**  Supplementary Tables 1 to 7

Genes (9): ACIN1, ARMC2, CYP4F3, ELK3, KRT85, MED25, RPS6KA5, TRADD, ZMAT5
Column: 41375_2022_1508_MOESM1_ESM.xlsx-Supplementary_Table_1-Unnamed_437
Caption: Here, we first confirm that the upregulated genes of the RUNX**1**  Supplementary Tables 1 to 7

Genes (9): AGTR1, BRMS1L, ESYT1, FXN, LIME1, LSP1, PIM1, RBM14-RBM4, VIPAS39
Column: 41375_2022_1508_MOESM1_ESM.xlsx-Supplementary_Table_1-Unnamed_438
Caption: Here, we first confirm that the upregulated genes of the RUNX**1**  Supplementary Tables 1 to 7

Genes (9): ASB1, GNAQ, LRRC8D, NBEAL2, PEX11A, RNF168, SEMA4B, TEDC1, VWF
Column: 41375_2022_1508_MOESM1_ESM.xlsx-Supplementary_Table_1-Unnamed_439
Caption: Here, we first confirm that the upregulated genes of the RUNX**1**  Supplementary Tables 1 to 7

Genes (9): ADAMTS17, CTSC, ERGIC3, GFI1B, GNAZ, KIF25, PHAF1, THADA, YPEL4
Column: 41375_2022_1508_MOESM1_ESM.xlsx-Supplementary_Table_1-Unnamed_440
Caption: Here, we first confirm that the upregulated genes of the RUNX**1**  Supplementary Tables 1 to 7

Genes (9): AP5S1, ARF6, CSKMT, FMOD, GBA1, HERPUD2, MRPS34, P2RY12, ZNF420
Column: 41375_2022_1508_MOESM1_ESM.xlsx-Supplementary_Table_1-Unnamed_441
Caption: Here, we first confirm that the upregulated genes of the RUNX**1**  Supplementary Tables 1 to 7

Genes (9): FAM89B, FAU, HNRNPF, KLHL6, LYRM9, PBXIP1, PIGBOS1, RGS6, TSFM
Column: 41375_2022_1508_MOESM1_ESM.xlsx-Supplementary_Table_1-Unnamed_442
Caption: Here, we first confirm that the upregulated genes of the RUNX**1**  Supplementary Tables 1 to 7

Genes (9): ANKRD9, BLOC1S3, CFP, CHMP1B, IL16, PRDM10, PRKD2, PTPN1, RTN1
Column: 41375_2022_1508_MOESM1_ESM.xlsx-Supplementary_Table_1-Unnamed_443
Caption: Here, we first confirm that the upregulated genes of the RUNX**1**  Supplementary Tables 1 to 7

Genes (9): ARHGAP6, BAHCC1, FBXO24, FYRD1, MBD1, MYOZ1, PREX1, RBP5, TMEM230
Column: 41375_2022_1508_MOESM1_ESM.xlsx-Supplementary_Table_1-Unnamed_444
Caption: Here, we first confirm that the upregulated genes of the RUNX**1**  Supplementary Tables 1 to 7

Genes (9): ADRA2A, ALOX5AP, ATRNL1, BCL2L2, CASP8, CCDC88C, CEP41, PARG, RAC2
Column: 41375_2022_1508_MOESM1_ESM.xlsx-Supplementary_Table_1-Unnamed_445
Caption: Here, we first confirm that the upregulated genes of the RUNX**1**  Supplementary Tables 1 to 7

Genes (9): ARRDC1, ATP5MC2, CD2BP2, CD300LG, DCP1B, GMFB, LRCH4, MMP8, MRPL34
Column: 41375_2022_1508_MOESM1_ESM.xlsx-Supplementary_Table_1-Unnamed_446
Caption: Here, we first confirm that the upregulated genes of the RUNX**1**  Supplementary Tables 1 to 7

Genes (9): CES2, LRCH4, NDUFAB1, PROSER2, RFX2, RNF31, THRB, ULK2, ZNF687
Column: 41375_2022_1508_MOESM1_ESM.xlsx-Supplementary_Table_1-Unnamed_447
Caption: Here, we first confirm that the upregulated genes of the RUNX**1**  Supplementary Tables 1 to 7

Genes (9): EFNA3, F2RL3, GET1-SH3BGR, NXF3, PFN4, PRMT2, RASL11B, SIRT4, TNFRSF1B
Column: 41375_2022_1508_MOESM1_ESM.xlsx-Supplementary_Table_1-Unnamed_448
Caption: Here, we first confirm that the upregulated genes of the RUNX**1**  Supplementary Tables 1 to 7

Genes (9): C19orf47, DPYD, EHD1, GET1, IFITM2, NMU, PLCB3, PRKG1, RUVBL1
Column: 41375_2022_1508_MOESM1_ESM.xlsx-Supplementary_Table_1-Unnamed_449
Caption: Here, we first confirm that the upregulated genes of the RUNX**1**  Supplementary Tables 1 to 7

Genes (9): AASDH, BCL2L2-PABPN1, CCR9, IARS2, NAA25, RAB35, RDH11, SP1, SRGAP3
Column: 41375_2022_1508_MOESM1_ESM.xlsx-Supplementary_Table_1-Unnamed_450
Caption: Here, we first confirm that the upregulated genes of the RUNX**1**  Supplementary Tables 1 to 7

Genes (9): C11orf98, CCKBR, CEP41, ITGB3, NPC1, RMND5B, SPTLC1, USP20, VAMP5
Column: 41375_2022_1508_MOESM1_ESM.xlsx-Supplementary_Table_1-Unnamed_451
Caption: Here, we first confirm that the upregulated genes of the RUNX**1**  Supplementary Tables 1 to 7

Genes (9): AGAP2, EIF4G3, ELF4, HACD1, MPC1, NFIB, PSMB10, TRMT10B, VAMP5
Column: 41375_2022_1508_MOESM1_ESM.xlsx-Supplementary_Table_1-Unnamed_452
Caption: Here, we first confirm that the upregulated genes of the RUNX**1**  Supplementary Tables 1 to 7

Genes (9): C1orf226, C2orf81, CASTOR1, CDK1, ERMP1, GCHFR, HMGCL, PGAP4, ZNF473
Column: 41375_2022_1508_MOESM1_ESM.xlsx-Supplementary_Table_1-Unnamed_453
Caption: Here, we first confirm that the upregulated genes of the RUNX**1**  Supplementary Tables 1 to 7

Genes (9): CDKN2C, ISG15, LDLRAD3, MAFG, PHF19, PSME2, TMEM167A, TUBGCP6, WDR55
Column: 41375_2022_1508_MOESM1_ESM.xlsx-Supplementary_Table_1-Unnamed_454
Caption: Here, we first confirm that the upregulated genes of the RUNX**1**  Supplementary Tables 1 to 7

Genes (9): CDCA8, CIDEA, FAM221B, KIF22, MRPL49, NFE2L2, NOD2, PPBP, USP1
Column: 41375_2022_1508_MOESM1_ESM.xlsx-Supplementary_Table_1-Unnamed_455
Caption: Here, we first confirm that the upregulated genes of the RUNX**1**  Supplementary Tables 1 to 7

Genes (9): ADSS2, CBFB, CHCHD5, DNAH8, KLRC4, MZF1, PTGES3, RNF19A, TFE3
Column: 41375_2022_1508_MOESM1_ESM.xlsx-Supplementary_Table_1-Unnamed_456
Caption: Here, we first confirm that the upregulated genes of the RUNX**1**  Supplementary Tables 1 to 7

Paper: PMC8885404 (part 6 of 7)
